Gene lists read by software from the paper's tables and supplementary files (Rummagene). Names were converted to human gene symbols, whatever the organism studied; row order is not kept.

Genes (12): PEX1 PEX10 PEX12 PEX13 PEX14 PEX16 PEX19 PEX2 PEX3 PEX5 PEX6 PEX7
Column: fcell-10-883491.nxml--Name
Caption: are receptors for PTS1 and PTS2, respectively, are present in the M. polymorpha genome (**Table 2**)  PEX genes in representative land plants and algaePEX1PEX2PEX3PEX4PEX5PEX6PEX7PEX10PEX11aAt3g47430At1g01820At2g45740At3g61070PEX12PEX13PEX14PEX16PEX19PEX22APEM9

Paper: PMC9110829
